Source: Rummagene, which extracts columns of genes from supplementary tables. Genes are given as human symbols even where the study used another organism, and not in the table's order.

Genes (46): NEK4 EEF1AKMT2 RPP30 EXOSC9 PODXL PSPH EIF4E ACSM3 COQ3 KCNRG BRD2 TCF4 ANKRD26 ZNF573 SRP9 ZNF195 DNMT1 TM2D1 OLAH PRR16 MKNK1 ALG8 GGT5 TPRKB LIPA TRMT2B ZNF468 ASCC1 CMC2 NDUFA3 GINS3 SLC3A2 ZNF283 RPGRIP1L RPE B3GALNT2 MCM3 TOP6BL MAP3K7CL FAM76A SUGT1 ZNF415 UCHL5 ADARB1 FAM124B ANKRD18A
Column: 13059_2016_876_MOESM1_ESM.xlsx-Table_S1-Gene_Symbol

Genes (46): TOP6BL TPRKB EIF4E MKNK1 PSPH ANKRD26 ZNF415 ANKRD18A ZNF230 TRMT2B RPE GGT5 PODXL ADARB1 BRD2 TM2D1 DNMT1 RPGRIP1L COQ3 GINS3 EEF1AKMT2 SRP9 CMC2 EXOSC9 OLAH NEK4 UCHL5 ZNF195 FAM76A ASCC1 PRR16 KCNRG ACSM3 TCF4 ZNF573 NDUFA3 SUGT1 SLC3A2 FAM124B LIPA ZNF468 B3GALNT2 RPP30 MCM3 MAP3K7CL ALG8
Column: 13059_2016_876_MOESM1_ESM.xlsx-Table_S1-Gene_ID

Genes (81): RENBP GABRG2 RABGEF1 CEP350 BEND2 SLC3A2 MAP3K7CL ELP4 KCNRG NFYC CEP97 MCM3 ITCH PPIL2 TOP6BL FAM124B NEK4 ZNF575 FAHD1 ACAD10 NUP160 GRM5 NEK5 RNF135 ZNF57 MDM2 ADARB1 COL23A1 KANK1 TTC8 SERHL2 TRIM54 KDM5B ZMAT1 TPRKB ATP13A5 ARGFX SMC6 CCNJL AMBRA1 HOATZ ADSL EIF3L MYL10 ZNF195 TPX2 DNAH17 SLC30A6 B3GALNT2 HENMT1 HK1 LAMC3 RCOR3 KNL1 EIF4E PACRG IFT20 TOMM7 CNGA1 ZNF573 BTG3 DNMT1 ZNF415 PKP2 WDR44 KIR2DL1 PDHA1 KIAA0586 ALG8 CDK5RAP1 COP1 MROH7 BTBD9 AGBL2 BIRC5 INSC UBE2J2 FAM193A SORBS1 TNFRSF17 SUGT1
Column: 13059_2016_876_MOESM2_ESM.xlsx-Table_S2-Gene_Symbol

Genes (83): FAM193A POTEG NEK5 RCOR3 SERHL2 ZNF195 KIAA0586 NUP160 FAHD1 ADSL RABGEF1 KANK1 PACRG TVP23C KDM5B ARGFX COP1 ZNF573 NEK4 CCNJL CEP350 TPRKB INSC UBE2J2 IFT20 EIF4E BTG3 TOMM7 SUGT1 GRM5 SLC30A6 PPIL2 BIRC5 DNAH17 HK1 BEND2 ZNF575 MDM2 TNFRSF17 ITCH AGBL2 BTBD9 CNGA1 MAP3K7CL WDR44 RENBP ACAD10 MYL10 B3GALNT2 ATP13A5 PKP2 ZMAT1 EIF3L ADARB1 RNF135 MCM3 CDK5RAP1 ZNF57 KCNRG SMC6 TOP6BL AMBRA1 FAM124B HENMT1 ELP4 HOATZ COL23A1 CEP97 NFYC MROH7 SORBS1 TTC8 TPX2 KNL1 DNMT1 TRIM54 PDHA1 SLC3A2 ALG8 LAMC3 GABRG2 ZNF415 KIR2DL1
Column: 13059_2016_876_MOESM2_ESM.xlsx-Table_S2-Gene_ID

Genes (70): EMC3 MCM3 BRD2 VKORC1 ZNF23 RBBP4 CMC2 TSFM DEGS1 CDK5RAP1 TACC2 RPP30 CYBRD1 LITAF LDHA ITCH MAGI3 SUMF2 TPX2 CCT3 SORBS2 BIRC5 SLC3A2 DNMT1 NDUFS2 PARPBP DHX40 TTC8 COPS3 SGCE PCCB FBH1 EXOSC9 KDM5B EEF1AKMT2 FAM76A PABPC4 SUMO1 RHOA UBE2J2 ELP4 BNIP2 PPP4R2 BCL7B RPE MYL10 PPT1 ATL2 LSM2 NUP160 HENMT1 EIF4E COP1 ECD TOMM7 MAPKAP1 ITGB3BP RAN DTYMK EIF3L TPRKB SUGT1 UCHL5 SRP9 GRM6 NOP2 PODXL ANXA7 DAP3 ZSCAN32
Column: 13059_2016_876_MOESM3_ESM.xlsx-Table_S3-Gene_Symbol; 13059_2016_876_MOESM3_ESM.xlsx-Table_S3-Gene_ID

Genes (17): MAP3K7CL ZNF573 DNMT1 ZNF415 EIF4E MCM3 KCNRG SUGT1 FAM124B ALG8 ZNF195 ADARB1 TPRKB SLC3A2 TOP6BL NEK4 B3GALNT2
Column: 13059_2016_Article_876.nxml--Gene_symbol; 13059_2016_Article_876.nxml--Gene_ID
Caption: human proteins, we queried the 262 putative coding Alu exons in Ensembl transcripts (Fig. **1**)  Putative coding Alu exons with significant splicing activities and supporting peptide evidence in proteomics databasesENSG00000165416ENSG00000130816ENSG00000156265ENSG00000197381ENSG00000159063ENSG00000114904ENSG00000170954ENSG00000144034ENSG00000173715ENSG00000189144ENSG00000112118ENSG00000168003ENSG00000151247ENSG00000198553ENSG00000124019ENSG00000162885ENSG00000005801

Paper: PMC4731929
